Gene lists read by software from the paper's tables and supplementary files (Rummagene). Names were converted to human gene symbols, whatever the organism studied; row order is not kept.

Genes (104): SRSF2 HNRNPA2B1 KHDRBS1 SKIC3 RBM45 SRSF3 NOVA1 SRSF1 C1D ALYREF RBM6 CDKN2D RBM39 SKIC2 DHX34 U2AF1 U2AF2 SMG8 EIF4A3 TCERG1 RBM10 SRSF10 RAVER1 EXOSC9 RBMX DIS3 RBM4 DIS3L DIS3L2 ZCCHC8 CXCR2 PRPF8 HNRNPA3 UPF2 PTBP1 ZFC3H1 CDKN2A SRPK1 RBM17 DCP2 RBM8A EXOSC7 MBNL2 SMG5 RBM5 ZCCHC7 RBM25 SRSF9 EXOSC2 AKT1 EXOSC5 TIA1 PABPN1 GSPT1 SMG6 TENT4B PRPF40A KDR SMG1 TRA2B SKIC8 PRPF19 SRSF5 NCBP1 CCL5 MTREX SRSF4 CDK4 ATM CELF1 EXOSC1 DCP1A RNPS1 EXOSC8 UPF1 ETF1 CDK6 PABPC1 MAGOH TRA2A HNRNPK ESRP2 SRSF6 MPHOSPH6 SMG7 RBM7 MKI67 UPF3A MBNL1 EXOSC3 SNW1 CXCL3 EXOSC6 SMG9 SRRM1 RBM3 SND1 EXOSC10 RBM22 ESRP1 EXOSC4 HNRNPF HNRNPA1 NCBP2
Column: 41417_2025_911_MOESM2_ESM.docx-0-Splicing_machinery

Genes (99): SNW1 TRA2A RBM4 SKIC2 SMG8 SRSF2 SRRM4 SKIC8 HNRNPF PRPF8 RBM17 SRSF5 DIS3 CELF4 PRPF40A PTBP1 DHX34 EXOSC9 UPF2 SRRM1 RAVER1 ESRP1 RBM45 EXOSC7 ZCCHC7 KHDRBS1 RBM39 RBM5 MBNL1 EXOSC10 HNRNPA2B1 RBM10 EXOSC6 SRPK1 SRSF1 HNRNPK RBM22 PRPF19 XRN1 SRSF4 DCP1A UPF1 RNPS1 ESRP2 EXOSC3 ETF1 TRA2B GSPT1 RBM25 U2AF1 SMG6 SMG9 EXOSC4 SRSF3 ALYREF ZFC3H1 EIF4A3 MBNL2 SND1 EXOSC2 SRSF10 RBM3 SFPQ ZCCHC8 TIA1 MTREX SF3B1 EXOSC1 DIS3L TENT4B SMG7 NCBP2 CELF1 NOVA1 SMG5 C1D DCP2 EXOSC8 EXOSC5 DIS3L2 RBMX U2AF2 RBM7 PABPC1 RBM6 TCERG1 SRSF6 HNRNPA3 HNRNPA1 SMG1 MAGOH UPF3A MPHOSPH6 RBM8A SKIC3 PABPN1 SF3B2 NCBP1 SRSF9
Column: 41417_2025_911_MOESM3_ESM.docx-0-Splicing_machinery

Genes (20): SRSF3 RAVER1 MTREX GSPT1 NOVA1 HNRNPK EXOSC2 SRPK1 RBM8A MBNL1 RBM17 MAGOH HNRNPA3 SMG8 SMG9 ETF1 PTBP1 RBM7 HNRNPF RBM4
Column: 41417_2025_911_MOESM4_ESM.docx-0-Splicing_machinery_Fig_4

Genes (9): CDKN2A KDR CXCL2 CDKN2D CDK4 CXCL3 CXCR2 CDK6 CCL5
Column: 41417_2025_911_MOESM4_ESM.docx-0-Splicing_machinery_Fig_4_1

Paper: PMC12183082
